Paper: PMC4613342
Gene lists read by software from the paper's tables and supplementary files (Rummagene). Names were converted to human gene symbols, whatever the organism studied; row order is not kept.

Column: ijms-16-22904-s001.xlsx-Table_S5-Unnamed_1
Caption: Click here for additional data file
Genes (264): A2M, ACVR2A, ADCY2, ADCY3, ADCY6, ADCY9, AKT1, AMPH, ANPEP, ARF6, ARHGAP35, ARHGEF1, ARPC2, ARPC3, ARPC4, ARPC5, ATG12, ATG5, AZI2, BDKRB1, BDKRB2, BID, BMPR2, BTK, C1QA, C1QB, C1QC, C1R, C1S, C3, C3AR1, C6, C7, C8G, C9, CALR, CANX, CARD11, CARD9, CASP10, CASP3, CASP8, CBL, CCL4, CCL5, CCR4, CCR5, CCR6, CCR7, CCR8, CD2, CD247, CD28, CD34, CD36, CD44, CD5, CD7, CD72, CD86, CD8B, CDC42, CDH5, CFB, CFD, CFH, CGAS, CIITA, CNTFR, CSF3R, CTNNB1, CTNND1, CTSB, CTSK, CTSL, CTSS, CX3CR1, CXCL12, CXCL13, CXCR4, CXCR6, DLG1, DOCK2, EDA, EDAR, F10, F13B, F5, F8, FADD, FCER1G, FGG, FOS, FOXO3, GAB2, GHR, GNB1, GNB5, GNG10, GNG12, GNG2, GNG3, GNG5, GNG7, GP1BA, GP1BB, GP5, GP9, GRB2, GSK3B, GSN, HRAS, HSPA4, IFNAR2, IFNGR2, IFNLR1, IGH, IL10RA, IL12RB1, IL12RB2, IL15RA, IL1B, IL1R1, IL1R2, IL20RB, IL21R, IL22RA2, IL23R, IL2RB, IL2RG, IL5RA, IL6, IRAK4, IRF5, ITGA1, ITGA2, ITGA4, ITGA5, ITGA6, ITGAL, ITGB1, ITGB2, ITGB3, ITPR1, ITPR2, ITPR3, JAK2, JAK3, JAM2, JAM3, JUN, KITLG, LCK, LCP2, LEPR, LGMN, LIMK1, LYN, MADCAM1, MALT1, MAP9, MAPK8, MARCKS, MASP1, MBL2, MME, MMP2, MMP9, MSN, MYD88, MYL2, MYLK, MYO10, NCK1, NFKBIA, NFKBIE, NFYA, NFYB, NFYC, NGFR, NLRX1, NOS3, NRAS, OCLN, ORAI1, OSM, P2RX1, P2RY1, P2RY12, PAK2, PAK4, PAK5, PAK6, PARD3, PDGFA, PDGFRB, PDPK1, PIGR, PIN1, PLAT, PLCG1, PLCG2, PREX1, PRF1, PRKCE, PROC, PROS1, PSME3, PSTPIP1, PTPN11, PXN, RAC2, RAC3, RAP1A, RAP1B, RASGRP3, RHOA, RIPK2, ROCK1, ROCK2, SH2D1B, SH3BP2, SHC1, SHC2, SHC4, SIKE1, SNAP23, SPHK1, STAT1, STAT3, STAT5B, STIM1, TANK, TBK1, TBKBP1, TBXA2R, TGFB1, TGFB2, TGFB3, TGFBR2, TIAM1, TICAM1, TLR1, TLR2, TLR3, TLR4, TLR5, TLR7, TNFRSF25, TOLLIP, TRADD, TRAF3, TRAF6, VAMP8, VASP, VAV1, VCAM1, VCL, VWF, WAS, WASF1, WASF2, XCR1, XYLT2

Column: ijms-16-22904.nxml--Gene_Symbol
Caption: is provided in Table S5; of thses unigenes, 22 immune-related unigenes were differentially expressed (**Table 4**)  Differential expression of genes involved in the immune responseIgHCXCR4CXCR6XCR1CCL19CCL4CCL26PLCG2OPNMHCIαTAP2IL2RAIL21RM3K8MASP1IL8CSF3RTNFRSF13BITB3TPAMP2K3
Genes (16): CCL19, CCL26, CCL4, CSF3R, CXCL8, CXCR4, CXCR6, IL21R, IL2RA, MASP1, PLAT, PLCG2, SPP1, TAP2, TNFRSF13B, XCR1
